Paper: PMC5717342
Gene lists read by software from the paper's tables and supplementary files (Rummagene). Names were converted to human gene symbols, whatever the organism studied; row order is not kept.

Column: rsob170153supp2.xlsx-Table_S1_a_p-value_0_05-Hennah_Porteous_2009
Caption: Supplementary Table 1
Genes (8): BEX3, FCER1G, RELCH, ST3GAL5, SULT1A1, TRIOBP, UBA2, ZNF500

Column: rsob170153supp2.xlsx-Table_S1_b_q-value_0_05-Unnamed_3
Caption: Supplementary Table 1
Genes (2120): AAK1, ABCA1, ABCB1, ABCC3, ABCC5, ABCE1, ABCG1, ABHD16A, ABI2, ABLIM1, ABRAXAS2, ABTB1, ABTB3, ACAA1, ACACA, ACAT1, ACCS, ACP3, ACSL4, ACSS2, ACTA2, ACTB, ACTR10, ACTR5, ACTR6, ACVR1B, ADA2, ADAM15, ADAM28, ADAP2, ADAR, ADGRE1, ADIPOR2, ADNP, ADPRS, ADRM1, ADSS2, AEBP2, AFMID, AFTPH, AGA, AGAP4, AGAP6, AGBL5, AGFG1, AGGF1, AGO2, AGO3, AGPAT1, AGPAT2, AGTRAP, AHR, AHSA1, AIF1, AIM2, AIRE, AK1, AKAP13, AKR1A1, AKR1D1, AKR7A2, AKR7A3, AKT1, AKTIP, ALDH1A1, ALDH2, ALDH3A2, ALDH3B1, ALDH6A1, ALG8, ALG9, ALOX5, ALYREF, AMMECR1, AMY1C, ANAPC11, ANGEL2, ANKHD1, ANKLE2, ANKRA2, ANKRD11, ANKRD12, ANKRD13C, ANKRD30B, ANKRD36, ANKRD36B, ANKS1A, ANO6, ANO8, ANTKMT, ANXA2, ANXA7, AOAH, AP1S1, AP1S2, AP2A1, AP2M1, AP2S1, AP3M1, AP3M2, AP4B1, AP4E1, AP5M1, APBB1IP, APEH, API5, APOBEC3C, APOBR, APPL2, APRT, ARAP2, ARAP3, ARB2A, ARCN1, ARF5, ARFGEF1, ARHGAP1, ARHGAP24, ARHGAP30, ARHGEF1, ARHGEF7, ARID2, ARID5A, ARID5B, ARIH1, ARIH2, ARL8B, ARMC10, ARPC1B, ARPC3, ARPC4, ARPC5, ARPP19, ARRB1, ARRB2, ARSA, ARSD, ASCC1, ASCL2, ASGR1, ASGR2, ASPHD2, ASTE1, ASXL1, ATAD1, ATAD2, ATG16L2, ATOSA, ATOX1, ATP11B, ATP5F1D, ATP5MC1, ATP5PD, ATP6V0E2, ATP6V1E1, ATP8B4, ATP9A, ATPAF1, ATXN3, AXIN2, B4GALT4, B4GALT7, BACH2, BAG4, BAG6, BAGE5, BANF1, BANP, BAX, BAZ1A, BAZ1B, BBS4, BCAP31, BCCIP, BCKDK, BCL11A, BCL11B, BCL2L13, BDP1, BEX3, BIN1, BIRC3, BIVM, BLTP3B, BLVRA, BLZF1, BMAL1, BNIP3, BOLA2, BOP1, BRD1, BRD4, BRD9, BRI3BP, BRPF3, BRSK1, BRWD1, BSG, BST1, BST2, BTBD10, BTBD2, BTG2, BTK, BTN2A1, BTN3A2, BUB3, BZW2, CAB39, CACNA1I, CACNA2D2, CALM3, CALML4, CAMK1, CAMK2G, CAMK4, CAND1, CANX, CAP1, CAPG, CAPN1, CAPN7, CAPNS1, CAPZA2, CAPZB, CARD8, CARD9, CARNS1, CARS1, CARS2, CASP1, CASP8, CAT, CATSPER1, CBLB, CBX5, CCDC112, CCDC120, CCDC125, CCDC137, CCDC28A, CCDC47, CCDC69, CCDC77, CCDC92, CCDC93, CCL28, CCL3, CCL3L1, CCL3L3, CCNL1, CCP110, CCPG1, CCR1, CCR7, CCS, CCSER2, CCT6B, CCT8, CD151, CD163, CD247, CD28, CD300LF, CD302, CD33, CD36, CD4, CD44, CD5, CD52, CD6, CD68, CD74, CD99, CDAN1, CDC123, CDC23, CDC42, CDC42EP4, CDC42SE1, CDC42SE2, CDIPT, CDK12, CDK13, CDK19, CDK2AP1, CDK5, CDK5RAP1, CDK5RAP2, CDKN1C, CDKN2D, CDR2, CEBPA, CELF2, CELSR3, CEMIP2, CEP135, CEP152, CEP295, CEP95, CERS2, CERS5, CERT1, CES2, CETN2, CFD, CFL1, CFP, CGGBP1, CHAMP1, CHCHD10, CHD1, CHD2, CHD6, CHD7, CHD8, CHERP, CHIC2, CHKB, CHMP2A, CHMP5, CHMP6, CHMP7, CHST13, CIAO1, CIAO2A, CIB1, CIDEB, CIMAP1B, CIRSR, CITED4, CKLF, CKS2, CLASP2, CLCF1, CLCN3, CLEC12A, CLEC2D, CLEC4A, CLIC1, CLIP1, CLIP2, CLIP4, CLK4, CLN8, CLP1, CLTB, CMTM3, CMTM7, CNIH4, CNN2, CNOT2, CNOT4, CNOT6L, CNOT8, CNOT9, CNPY2, CNPY3, COG1, COG3, COLGALT1, COMMD1, COMMD4, COMMD9, COMT, COMTD1, COPA, COPB2, COPS7A, COQ10A, COQ6, COQ8B, CORO1A, CORO1B, CORO7, COTL1, COX19, COX5A, COX6B1, COX7A2L, CPEB3, CPM, CPNE1, CPNE8, CPQ, CPT1A, CPVL, CRADD, CRAT, CREB1, CREB5, CREBBP, CREBZF, CRELD1, CRIP1, CRISPLD2, CRK, CRLF3, CRTAP, CRY1, CRYL1, CSDE1, CSE1L, CSF1R, CSF2RA, CSK, CSNK1A1, CSNK1D, CSNK1G3, CSNK2A1, CSNK2A3, CSNK2B, CSRNP2, CSRP1, CST3, CTBP1, CTCFL, CTDNEP1, CTDP1, CTDSP1, CTDSPL, CTIF, CTNNBIP1, CTNNBL1, CTNND1, CTPS1, CTRL, CTSA, CTSB, CTSC, CTSH, CTSL, CTSS, CTSZ, CUEDC2, CUL5, CWF19L1, CWF19L2, CXCR3, CYB561A3, CYB5R1, CYB5R4, CYBA, CYC1, CYFIP1, CYP2S1, CYP4V2, CYTH1, CYTIP, DAD1, DAPP1, DBNL, DCAF1, DCAF16, DCAF4, DCAF5, DCAKD, DCK, DCLRE1C, DCTN1, DCTN3, DCTN4, DCTN6, DCUN1D5, DDB1, DDOST, DDX17, DDX18, DDX19A, DDX19B, DDX27, DDX31, DDX46, DDX51, DDX52, DDX56, DDX59, DEAF1, DECR1, DEF6, DEF8, DEGS1, DELE1, DENND10, DENND11, DENND4A, DENND6A, DENR, DERA, DESI1, DEXI, DGAT1, DGCR6L, DHCR7, DHDDS, DHRS11, DHRS3, DHRS4, DHRS4L2, DHX15, DHX30, DHX36, DHX37, DHX38, DHX40, DHX58, DICER1, DIMT1, DKC1, DLAT, DLD, DLGAP4, DMAP1, DMC1, DMTF1, DNAJA4, DNAJB12, DNAJB14, DNAJB6, DNAJC10, DNAJC14, DNAJC30, DNAJC4, DNAJC8, DNAL4, DNASE1L1, DNASE2, DNM2, DPAGT1, DPEP2, DPF2, DPM2, DPM3, DPYSL2, DRAP1, DSTYK, DTWD2, DUSP1, DUSP16, DUSP22, DUSP23, DUSP28, DUSP5, DYM, DYNLL1, DYNLRB1, DYRK2, E2F5, EAF2, ECD, ECHS1, ECI1, ECI2, EDARADD, EDC4, EDF1, EEF2K, EEIG1, EFR3A, EHBP1L1, EIF1B, EIF2AK4, EIF2B1, EIF2B4, EIF2S1, EIF2S3, EIF3I, EIF3K, EIF4E2, EIF5B, EIPR1, ELAVL1, ELK4, ELOB, ELP2, EMD, EML4, ENTPD1, ENTPD4, EPG5, EPHA4, ERCC1, ERF, ERGIC1, ERGIC3, ERI3, ERP29, ETFB, ETFDH, ETV6, EVI5, EXO5, EXOC2, EXOC7, EXOSC10, EZR, F13A1, F8A1, FABP5, FADD, FAHD2B, FAM107B, FAM111A, FAM13B, FAM149B1, FAM156A, FAM156B, FAM168B, FAM174A, FAM177A1, FAM193A, FAM20C, FAM234A, FAM3A, FAM53B, FAM89B, FAM91A1, FAN1, FANCG, FASN, FBH1, FBXL18, FBXL6, FBXO11, FBXO21, FBXO28, FBXO34, FBXO6, FBXO8, FBXW11, FBXW2, FBXW5, FBXW7, FCER1G, FCGR2A, FCGRT, FCN1, FEM1B, FERMT3, FES, FEZ1, FGD2, FGFR1OP2, FGL2, FGR, FHL3, FIBP, FIG4, FKBP1A, FKRP, FLNB, FLOT1, FLOT2, FN3KRP, FNBP4, FNIP1, FOS, FOXO1, FOXO4, FOXP1, FRYL, FSCN1, FTSJ1, FTSJ3, FUBP3, FUCA2, FYN, FYTTD1, G3BP2, G6PC3, G6PD, GAA, GABPA, GABPB1, GABPB2, GADD45A, GADD45B, GALK1, GALNT11, GAPVD1, GARRE1, GBA1, GCA, GCLC, GCLM, GCN1, GDI2, GGA2, GGPS1, GHDC, GIMAP5, GIMAP7, GJC1, GK5, GLB1, GLIPR1, GLIPR2, GLOD4, GLYR1, GM2A, GMCL1, GMEB2, GMIP, GMPPA, GMPPB, GMPR2, GNAI2, GNB2, GNL3, GNS, GOLGA2, GOLGA4, GOLGA8A, GOLGA8B, GOLGB1, GORASP1, GOT1, GPAA1, GPATCH8, GPBAR1, GPBP1, GPHRB, GPR108, GPR137, GPR162, GPRIN3, GPS1, GPS2, GPSM1, GPSM3, GRAMD4, GRB10, GRK5, GRK6, GRN, GRSF1, GSDMB, GSK3B, GSN, GSPT1, GSTP1, GTF3C3, GTPBP8, GUF1, GZMA, H1-0, H1-10, H2AC18, H2AC19, H2AC20, H2AC6, H2AJ, H2AZ2, H2BC11, H2BC12, H2BC21, H3-3A, H3-3B, H4C14, HABP4, HACD3, HACD4, HACL1, HARS2, HAUS2, HAUS4, HAUS8, HAVCR2, HBEGF, HBP1, HCFC1R1, HCK, HCLS1, HCST, HDDC2, HDHD2, HDHD5, HEATR1, HEATR3, HEBP1, HEG1, HERC1, HEXB, HIBADH, HIC2, HINT2, HIP1R, HIVEP1, HK3, HLA-DMA, HLA-DMB, HLA-DPA1, HLA-DRA, HLA-DRB3, HLA-F, HM13, HMBS, HMGB2, HMGN2, HMGXB4, HNRNPAB, HNRNPC, HNRNPLL, HNRNPR, HOPX, HOXB2, HSD17B10, HSPA4, HTATIP2, IARS1, ICA1, ICAM3, ICE1, ID2, IDH2, IDH3G, IER2, IER5, IER5L, IFFO1, IFI27L2, IFI30, IFI35, IFI6, IFIT1, IFIT2, IFIT3, IFITM2, IFNAR2, IFNG, IFT122, IFT27, IGFBP7, IGFLR1, IGSF6, IKBKE, IKBKG, IKZF3, IL10, IL13RA1, IL15, IL18, IL21R, IL6R, IL7R, ILF3, ILK, ILKAP, IMPA1, IMPA2, IMPDH1, ING1, ING2, INO80D, INO80E, INPP5A, INTS3, INTS6, IP6K1, IPCEF1, IPO9, IRAK1, IREB2, IRF2BP1, IRF7, ISCU, ISG15, ITFG1, ITGA4, ITGAL, ITGAM, ITGB1BP1, ITGB2, ITK, ITM2A, ITM2B, ITPA, ITPK1, ITPKB, ITPRIP, IWS1, JAM3, JAML, JAZF1, JMY, JPT1, JUNB, KANSL1, KANSL3, KAT5, KAT6B, KATNB1, KCNK6, KCNMB1, KCTD12, KDELR1, KDELR2, KDM1A, KDM2B, KDM3A, KDM3B, KDM6A, KEAP1, KIAA0319L, KIAA0513, KIAA1191, KIAA2013, KIF13B, KIF2A, KIF3B, KIFAP3, KLF10, KLF4, KLHDC2, KLHL12, KLHL2, KLHL20, KLHL21, KLHL24, KLHL3, KLHL5, KMT2C, KPNA1, KPNA4, KPNB1, KRABD3, KRCC1, KRT72, KRTCAP2, L3MBTL2, LAMP2, LAMTOR2, LANCL1, LAP3, LARS1, LAT2, LCP1, LEMD2, LEMD3, LEO1, LEPROTL1, LGALS8, LGALS9, LGALS9B, LHFPL2, LHPP, LILRA2, LILRA5, LILRA6, LILRB2, LILRB3, LIN54, LIPA, LMO2, LONP1, LONP2, LPCAT3, LPIN1, LPIN2, LRATD2, LRIG1, LRIG2, LRP10, LRP3, LRRC28, LRRC37A, LRRC37B, LRRC58, LRRCC1, LRRK2, LSM14A, LSM4, LSP1, LST1, LTA4H, LTB4R, LTBR, LTN1, LTO1, LUC7L2, LY6E, LY86, LY96, LYPLAL1, LYRM1, LYSMD2, LYST, LYZ, LZTS3, MACO1, MACROH2A1, MAEA, MAK16, MALT1, MAN2B1, MANBAL, MAP2K3, MAP2K4, MAP2K5, MAP2K7, MAP3K11, MAP3K2, MAP3K5, MAP4K1, MAP4K4, MAPK3, MAPKAP1, MAPKAPK3, MAPKAPK5, MAPRE2, MARCHF2, MARCHF5, MARCKSL1, MARF1, MARK3, MAST3, MAX, MBNL2, MBOAT7, MCM6, MCM8, MCRIP1, MCUR1, MEA1, MED1, MED14, MED15, MED23, MED25, MED29, MED6, MED8, METTL14, METTL16, METTL17, METTL9, MEX3C, MFSD1, MFSD6, MGST2, MGST3, MICU1, MID1IP1, MIDN, MIF4GD, MIS12, MKLN1, MKNK1, MLKL, MLLT10, MMD, MNDA, MOB3C, MORF4L2, MOSPD3, MPND, MPST, MPV17, MRE11, MRFAP1L1, MRPL11, MRPL24, MRPL32, MRPL49, MRPL50, MRPL55, MRPL57, MRPL9, MRPS11, MRPS5, MRPS9, MS4A6A, MS4A7, MSI2, MSMO1, MSRA, MSRB1, MSRB2, MTARC1, MTERF3, MTF2, MTFP1, MTMR9, MTPN, MTR, MVB12A, MVP, MXD4, MYD88, MYL12A, MYL6, MYO1F, N4BP1, NAA16, NAA38, NAAA, NABP1, NADSYN1, NAE1, NAF1, NAGK, NAGLU, NANS, NAP1L4, NAPRT, NARS1, NAXD, NAXE, NBPF10, NBPF11, NBPF14, NBPF20, NBPF8, NCF1, NCF4, NCOA5, NCOR1, NCSTN, NDFIP1, NDRG3, NDST2, NDUFA11, NDUFA3, NDUFAF2, NDUFAF3, NDUFB1, NDUFB5, NDUFB7, NEDD8, NEK3, NELFA, NEMF, NEU1, NEURL1B, NFATC1, NFE2L1, NFRKB, NFX1, NGDN, NHP2, NIF3L1, NINJ2, NIPA1, NIPA2, NIPBL, NKTR, NLRP12, NME1, NME1-NME2, NME4, NME6, NME8, NMRAL1, NOL10, NOL6, NOL7, NOMO1, NOP14, NOP56, NPAT, NPHP3, NPL, NQO2, NR1D2, NR2C1, NR2C2, NRDC, NRGN, NRIP1, NSD1, NSMCE1, NSMF, NSRP1, NSUN2, NUAK2, NUBPL, NUCB1, NUCKS1, NUDC, NUDT14, NUDT18, NUDT21, NUDT22, NUDT3, NUDT5, NUMB, NUP153, NUP155, NUP205, NUP54, NUP85, NUTF2, NXT1, OAF, OAS3, OAZ1, OBI1, OCEL1, OCIAD1, OCIAD2, ODF2, OGFOD1, OGG1, OPA1, OPN3, OPRL1, ORC5, OS9, OSBP, OSBPL1A, OSBPL8, OSCAR, OSTF1, OSTM1, OTUD1, OVGP1, OXCT1, P2RY10, P2RY11, P2RY13, P4HB, PADI4, PAFAH1B1, PAFAH1B3, PAK1, PAK1IP1, PAK2, PANK4, PAPSS1, PAQR3, PARK7, PARP10, PARP15, PARP16, PARP3, PARP4, PARVG, PBX3, PBX4, PCBD1, PCDHB9, PCID2, PCIF1, PCK2, PCM1, PCNT, PCSK7, PDCD2, PDCD4, PDCD5, PDCD6IP, PDCD7, PDCL, PDE3B, PDE4C, PDE6D, PDE7A, PDIA6, PDK3, PDLIM1, PDPR, PDXDC1, PEA15, PECAM1, PEMT, PEPD, PFKL, PFN1, PGAP6, PGK1, PGLS, PGRMC1, PGRMC2, PHC3, PHF20, PHF3, PHKB, PHPT1, PHRF1, PHYKPL, PI4KA, PIAS1, PIDD1, PIEZO1, PIGB, PIGK, PIGY, PIK3CA, PIK3IP1, PIK3R2, PILRA, PIM3, PIP4K2B, PIP5K1C, PISD, PITPNA, PKM, PKN2, PLA2G2D, PLCB2, PLD3, PLD6, PLEKHA1, PLEKHA2, PLEKHF1, PLEKHG3, PLOD1, PLOD3, PLPBP, PLXDC2, PLXNB2, PMAIP1, PMPCA, PNKP, PNPO, PNPT1, POC1B, POGZ, POLD2, POLD4, POLE3, POLE4, POLG, POLR1H, POLR2B, POLR3E, POLR3GL, POM121, POMT1, PON2, POP5, POR, POTEF, POTEM, POU2F1, PPA2, PPARD, PPBP, PPDPF, PPHLN1, PPIG, PPIL3, PPM1B, PPM1G, PPM1M, PPP1CA, PPP1R12A, PPP1R16B, PPP1R21, PPP1R7, PPP1R8, PPP2R1A, PPP2R2A, PPP2R2D, PPP2R3A, PPP2R5C, PPP2R5E, PPP3CB, PPP3CC, PPP4C, PPP4R3B, PPP6R3, PPT1, PPWD1, PRAM1, PRCP, PRDM10, PRDM4, PRDX4, PRDX5, PRDX6, PRELID1, PRKAB1, PRKAG2, PRKCB, PRKCSH, PRKX, PRMT2, PRMT5, PRPF19, PRPS1, PRPS2, PRR13, PRRC2B, PRRC2C, PSMA5, PSMB10, PSMB5, PSMB9, PSMD10, PSMD14, PSMD3, PSME1, PSME2, PSME3, PSME4, PSPC1, PSTPIP1, PTBP2, PTGES2, PTGS2, PTOV1, PTPA, PTPN1, PTPN11, PTPN22, PTPN6, PTPN7, PTPRA, PYCARD, PYGB, PYGL, QDPR, QKI, QPCT, QRICH1, QSOX2, QTMAN, R3HDM2, RAB11FIP3, RAB22A, RAB24, RAB2B, RAB31, RAB32, RAB35, RAB37, RAB3GAP1, RAB4A, RAB4B, RAB5B, RAB7A, RAB8A, RABEP1, RABGEF1, RABGGTB, RABL2A, RAD21, RAD51, RAD54L2, RAF1, RALA, RALB, RALGAPA1, RALGAPB, RALY, RANBP3, RANBP6, RANGAP1, RAP1GDS1, RAPGEF1, RAPGEF2, RARS1, RARS2, RASA3, RASGRP1, RASSF4, RASSF7, RAX2, RB1CC1, RBBP4, RBCK1, RBM10, RBM12, RBM23, RBM33, RBM34, RBM47, RBP7, RBPJ, RC3H2, RCAN1, RCAN3, RCBTB2, RCN1, RCSD1, RDH14, REL, RELCH, RENBP, RER1, REXO1, RFC5, RFFL, RFNG, RFTN1, RFX7, RFXANK, RGL2, RGPD8, RGS18, RGS19, RHBDD2, RHBDL2, RHOC, RHOG, RIN2, RINT1, RNASE2, RNASE6, RNASEH1, RNF103, RNF115, RNF123, RNF125, RNF126, RNF13, RNF130, RNF135, RNF145, RNF167, RNF181, RNF19B, RNF216, RNF220, RNF34, RNF38, RNF4, RNPEPL1, ROCK2, ROGDI, ROMO1, RORA, RPA1, RPAIN, RPGR, RPL17, RPL6, RPL7L1, RPRD1B, RPRD2, RPS12, RPS6KA1, RPS6KA3, RPS6KA4, RPS6KB1, RPUSD3, RRAS, RRBP1, RREB1, RRM1, RSAD1, RSBN1, RSPRY1, RSU1, RTF1, RTL8C, RTN1, RTN3, RTTN, RUBCN, RUSC1, RWDD4, RXRA, RXRB, RXYLT1, RYBP, RYK, S100A4, S100A6, S100A8, S100A9, S100Z, S1PR1, SAC3D1, SACM1L, SAFB, SARNP, SARS2, SATB1, SBF1, SC5D, SCAF11, SCAF4, SCAF8, SCML1, SCNN1D, SCO2, SCYL2, SDHA, SEC22A, SEC22C, SEC23A, SEC24B, SEC31B, SELENON, SELENOW, SELL, SEMA4A, SENP2, SENP5, SERBP1, SERF2, SERGEF, SERINC1, SERINC3, SERPINA1, SERPINB6, SETD2, SF1, SF3B2, SFI1, SFMBT1, SFMBT2, SFXN1, SFXN4, SFXN5, SGF29, SGK3, SH2B2, SH2D1A, SH2D3C, SH3BGRL, SH3BGRL3, SH3BP1, SH3GLB2, SH3PXD2A, SHISA5, SHKBP1, SHLD2, SHMT2, SHOC2, SIDT2, SIGLEC10, SIGLEC14, SIGMAR1, SIK1, SIK3, SIL1, SIPA1, SKAP2, SKI, SLA, SLAMF1, SLC10A3, SLC11A2, SLC12A9, SLC16A12, SLC16A5, SLC23A2, SLC25A1, SLC25A23, SLC25A26, SLC25A43, SLC26A11, SLC27A1, SLC27A3, SLC2A5, SLC30A7, SLC35A4, SLC35D2, SLC35E1, SLC37A3, SLC38A1, SLC38A10, SLC38A2, SLC39A11, SLC39A3, SLC39A8, SLC40A1, SLC41A1, SLC41A3, SLC44A4, SLC4A5, SLC50A1, SLC52A2, SLC5A8, SLC66A3, SLC7A1, SLC7A7, SLC8B1, SLC9A9, SLC9D1, SLTM, SLX1A, SMAD2, SMAD3, SMAD4, SMAP1, SMC4, SMCHD1, SMG1, SMURF1, SNAPC1, SNAPC2, SND1, SNRK, SNRPD3, SNRPN, SNU13, SNUPN, SNX10, SNX4, SOCS2, SOCS3, SON, SORT1, SOS2, SP100, SP110, SP140L, SP2, SP4, SPACA6, SPAG9, SPATA13, SPEN, SPG21, SPG7, SPI1, SPIN1, SPINT2, SPIRE1, SPOP, SPTBN1, SQLE, SRBD1, SRD5A1, SREK1, SRF, SRFBP1, SRM, SRP54, SRPRA, SRSF11, SRSF4, SS18, SSBP3, SSBP4, SSTR2, ST3GAL5, STAMBP, STAT1, STAT4, STAT5A, STAU1, STIM2, STING1, STIP1, STK26, STK35, STK4, STN1, STOML2, STRADA, STRIP2, STUB1, STX10, STX7, STXBP2, STXBP5, STYXL1, SUGP2, SULF2, SULT1A1, SULT1A2, SULT1A3, SULT1A4, SUMF1, SUMF2, SUPT16H, SURF1, SUSD1, SVIL, SYAP1, SYK, SYNJ1, SYNJ2BP, SYTL3, SYVN1, TADA3, TAF10, TAF2, TAGLN2, TALDO1, TANK, TAPBPL, TAX1BP1, TAX1BP3, TBC1D15, TBC1D22B, TBC1D23, TBC1D2B, TBC1D9B, TBCB, TBL1XR1, TBP, TBXAS1, TCEA1, TCERG1, TCF20, TCF25, TCIRG1, TCP11L2, TCTA, TDG, TDP1, TECR, TESC, TESPA1, TEX10, TEX261, TEX264, TGFBI, TGFBR2, TGIF2, THOC1, THOC3, THOC7, THYN1, TIAL1, TIMELESS, TIMM44, TIPE1, TJAP1, TKT, TLK1, TLK2, TLN1, TMBIM4, TMED4, TMEM106A, TMEM106B, TMEM106C, TMEM120A, TMEM126B, TMEM131L, TMEM141, TMEM147, TMEM14C, TMEM154, TMEM156, TMEM160, TMEM170A, TMEM179B, TMEM184B, TMEM185A, TMEM204, TMEM205, TMEM218, TMEM219, TMEM222, TMEM38B, TMEM41B, TMEM42, TMEM71, TMEM91, TMEM9B, TMF1, TMUB2, TNC, TNF, TNFRSF10A, TNFRSF25, TNFSF12, TNFSF13B, TNFSF14, TNIK, TNRC6A, TNS3, TOGARAM2, TOMM22, TOMM34, TOMM70, TOP2B, TOPBP1, TP53BP1, TPI1, TPK1, TPM1, TPP1, TPST2, TRABD, TRAF7, TRAPPC1, TRAPPC10, TRAPPC2, TRAPPC5, TRAPPC6A, TRAPPC9, TRAT1, TRIAP1, TRIB3, TRIM23, TRIM24, TRIM33, TRIM37, TRIM39, TRIM41, TRIOBP, TRMT5, TRRAP, TSC1, TSC22D1, TSC22D4, TSHZ1, TSPAN14, TSPAN17, TSPAN32, TSPAN4, TSPO, TSPYL2, TSR1, TST, TTF1, TTL, TTLL12, TTYH3, TUBA1A, TUBA1C, TUBB1, TUBB4B, TUBGCP5, TUT4, TWF2, TXNRD1, TXNRD2, TYMP, TYROBP, TYW1, U2AF1, UBA5, UBA6, UBAC1, UBAP2L, UBE2B, UBE2D2, UBE2D4, UBE2E2, UBE2F, UBE2H, UBE2I, UBE2L6, UBE2M, UBE2Z, UBE3A, UBE4A, UBL4A, UBL7, UBLCP1, UBQLN4, UBR3, UBR4, UBR5, UBTD1, UBXN1, UBXN11, UBXN2B, UCP2, UFSP2, UGGT1, UGP2, UHMK1, UHRF2, UNC13D, UNC45A, UNC93B1, UNK, UPF3A, UQCRC1, UROD, UROS, USP1, USP10, USP11, USP14, USP16, USP24, USP34, USP38, USP42, USP48, USP5, USP8, USP9X, UVRAG, VAMP1, VAMP3, VAMP8, VARS1, VARS2, VASH1, VAV3, VCF1, VCL, VEZT, VGLL4, VHL, VKORC1, VMA12, VMP1, VPS28, VPS33B, VPS41, VPS8, VRK1, WAC, WAPL, WARS1, WAS, WASHC3, WASL, WBP2, WDR18, WDR20, WDR33, WDR37, WDR46, WDR55, WDR70, WDR73, WDR75, WLS, WNK1, WRN, WSB1, WWOX, XAB2, XKR8, XPC, XPO4, XPO5, XPO7, XRCC5, XRN1, YAF2, YARS1, YES1, YIF1A, YIF1B, YIPF1, YJU2B, YRDC, YTHDC2, YWHAB, YWHAE, YWHAH, ZBTB4, ZBTB7B, ZC3H8, ZC3HC1, ZCCHC14, ZDHHC1, ZDHHC16, ZDHHC17, ZDHHC5, ZDHHC6, ZEB2, ZFAND6, ZFHX3, ZFP91, ZFR, ZFX, ZFYVE19, ZGPAT, ZHX2, ZMYM2, ZMYM5, ZMYM6, ZNF101, ZNF142, ZNF143, ZNF160, ZNF212, ZNF22, ZNF223, ZNF24, ZNF254, ZNF274, ZNF275, ZNF276, ZNF280C, ZNF296, ZNF326, ZNF335, ZNF346, ZNF383, ZNF384, ZNF395, ZNF408, ZNF431, ZNF451, ZNF467, ZNF486, ZNF500, ZNF503, ZNF512, ZNF518B, ZNF524, ZNF526, ZNF529, ZNF557, ZNF593, ZNF600, ZNF644, ZNF652, ZNF654, ZNF655, ZNF669, ZNF672, ZNF682, ZNF689, ZNF692, ZNF721, ZNF738, ZNF746, ZNF770, ZNF786, ZNF791, ZNF830, ZNF93, ZNHIT1, ZNHIT3, ZNHIT6, ZRANB1, ZUP1, ZWILCH, ZYX, ZZZ3

Column: rsob170153supp2.xlsx-Table_S1_b_q-value_0_05-Hennah_Porteous_2009
Caption: Supplementary Table 1
Genes (6): FCER1G, RELCH, ST3GAL5, SULT1A1, TRIOBP, ZNF500
